Paper: PMC12513507
Source: Rummagene, which extracts columns of genes from supplementary tables. Genes are given as human symbols even where the study used another organism, and not in the table's order.

Column: SYB2-19-e70041-s003.xlsx-Supplementary_Table_S1-Gene
Genes (176): HK3, TEAD4, KCNJ10, IFITM3, APOL3, CX3CL1, PTCRA, KLHDC7B, XIRP1, UBE2L6, STYXL2, FMO5, RIPK2, TNFAIP6, TMEM52B, WNT4, CHGA, SAMHD1, HTRA4, CIMAP1B, DCSTAMP, MSR1, TYMP, IFI44L, IFI44, EPSTI1, CXCL11, FCGR1A, IGFL2, LILRA6, TMSB10, GJD3, NUTF2, VAMP5, TBX10, GPT, RHEBL1, NAT2, KIR2DL4, CCL8, DNAJC5B, FCER1G, C13orf46, CXCL14, LY6E, PSMD11, FEV, HTRA3, TREM2, NMI, SLAMF8, IFIT2, NEURL1, PDCD5, PLSCR1, DNASE2, DUOX2, LILRB4, TNFSF13B, KRT20, ADAMDEC1, CXCL10, APOC1, RBCK1, CDHR2, SPINK4, IER5L, SNRPD2, TAPBP, NEURL3, IFIT3, CXCL9, IFNG, RPS19, C1orf115, TYROBP, GZMH, GUCY2C, LAG3, SDK2, CLCA1, ARL4C, TNFRSF12A, IFI35, LAMP3, NXT1, GBP5, GNLY, PHGR1, OAS2, TRMT112, EPB41L4B, FAM3B, TM4SF4, ICAM1, GZMB, IL18BP, CALHM6, GBP6, ISG15, WARS1, GBP4, SIGLEC1, OSCAR, SLC25A34, RANBP1, ADAMTS2, ETV7, NFE2L3, RAB5C, RSAD2, CCL4L2, GBP1, MAB21L3, BMP5, MAGOH, RNASE2, FAM222A, IL15RA, MICB, BTNL3, FPR3, C1QC, OR2I1, CCL5, SMIM32, C1QB, CLEC12A, HAPLN3, PSMB9, PIERCE1, GGT6, TAP2, PCNA, HAVCR2, CYP4F12, KLRD1, RFX6, OLFML2B, HEPACAM2, NR1I2, C1QA, NDNF, PSMC3IP, HSPA1B, COL11A1, MOGAT2, EPYC, UBE2D1, PLAAT4, CGAS, NKG7, CCL7, GDPD2, PLA2G4F, ZG16, MT-ND5, DRAM1, OLR1, MYO7B, FCGR3A, CCL4, TM6SF2, ETFDH, PRPS2, SLBP, IL32, BBC3, TAP1, PTGDR2, ZNF683, ATP2A3, STAT1, RHNO1, IDO1, FAM167A

Column: SYB2-19-e70041-s008.xlsx-diff-gene
Genes (135): CCL4L2, OAS2, TMSB10, PRPS2, RPS19, KRT20, OSCAR, ETFDH, RNASE2, PLSCR1, GJD3, FCER1G, ADAMDEC1, RHNO1, LAMP3, SLC25A34, RBCK1, HAVCR2, RHEBL1, CXCL11, GZMH, TEAD4, NMI, CLCA1, XIRP1, CHGA, NEURL3, TREM2, TMEM52B, PSMD11, IFI44, IER5L, COL11A1, PHGR1, TNFAIP6, HTRA3, SNRPD2, PCNA, OLFML2B, CCL8, RANBP1, HTRA4, IFIT2, FPR3, SIGLEC1, CXCL9, IFI35, IFNG, ADAMTS2, IFI44L, ARL4C, IL15RA, IL32, PTCRA, GZMB, LILRB4, STYXL2, TRMT112, RIPK2, TAP2, FCGR1A, IFIT3, CLEC12A, GUCY2C, IFITM3, BBC3, TYROBP, APOC1, UBE2L6, TNFRSF12A, NUTF2, SLAMF8, MICB, SLBP, FAM167A, PDCD5, C1QA, ICAM1, CALHM6, DNAJC5B, DNASE2, ETV7, FAM3B, TAPBP, OR2I1, PTGDR2, IGFL2, MAGOH, HK3, DCSTAMP, MSR1, GBP4, NFE2L3, CGAS, KLHDC7B, GGT6, PSMC3IP, CXCL10, GBP5, HAPLN3, ZNF683, C1QC, UBE2D1, GPT, OLR1, LY6E, LILRA6, TNFSF13B, CCL4, TYMP, CIMAP1B, NXT1, KLRD1, IL18BP, FCGR3A, GBP1, TAP1, APOL3, WARS1, ISG15, C1QB, STAT1, CCL7, KIR2DL4, PSMB9, DRAM1, PIERCE1, EPSTI1, RSAD2, EPYC, IDO1, HSPA1B, KCNJ10, CCL5, SAMHD1

Column: SYB2-19-e70041-s004.xlsx-TCGA_uniCox-id
Genes (8): HTRA3, OLR1, RNASE2, ADAMTS2, OLFML2B, EPYC, NFE2L3, IER5L

Column: SYB2-19-e70041-s007.xlsx-Supplementary_Table_S4-ATIC
Genes (7): PDCD1, IDO1, CTLA4, OLA1, CD274, PDCD1LG2, HAVCR2

Column: SYB2-19-e70041-s006.xlsx-Supplementary_Table_S6-gene
Genes (866): GLP2R, CCN5, PAPPA2, ISM1, EBF1, THBS1, ANTXR1, VSTM4, MCEMP1, ZFPM2, KCNK3, IL6, CXCL12, ADH4, CD1E, PLCXD3, GAPT, ASB5, ENOX1, GXYLT2, SI, FOLR2, DSEL, DDR2, TNFSF8, ROR2, TAGLN, PRR20G, PRICKLE1, CSDC2, NTN1, ASB2, ITGA1, CCL23, BOC, BHMT2, FAXC, JAM3, SLC18A2, CNTN1, FAM124A, FAXDC2, NCAM1, ATP1B2, IL7R, BICC1, PDGFRL, RASGRP2, SPARCL1, NRXN2, TGFB3, MXRA7, DAPL1, LRRC32, NHSL2, DOK7, RTL5, SMPX, EDNRA, MMP16, HIC1, MAP1B, SCUBE2, PCDHGB7, CLMP, TUBA1A, SLC11A1, COL3A1, FAM13C, RNF150, HES5, MEOX1, POPDC2, EFEMP2, ABCA8, DUSP9, CX3CR1, TMEM229A, RUNX1T1, AGTR1, TMPRSS11B, CRYAB, CD79A, SULT2B1, LMOD1, FLNC, FGL1, LMO3, KRTDAP, ASPN, NGFR, MSRB3, HTR3A, DAAM2, TM6SF1, SCN4B, S100A7, MEOX2, AFF3, ARHGAP20, CFL2, PLPPR4, MPO, CHRDL1, ADAM12, SLC2A4, LAMP5, IL20RB, SPP1, NR4A3, AMPH, NNAT, GPBAR1, CNFN, DMD, CDON, DOK5, FCN1, PRRG3, IGFBP4, NPTX1, TMPRSS13, GAD1, IGFBP5, ITGBL1, ECM2, OLFML2B, VGLL3, NKX2-5, FAT4, ADH1A, SORBS1, MTTP, CSAG3, UGT2B17, LGI4, PRSS56, RSPO3, ZEB1, INMT, KCNJ8, VIPR2, SCN7A, DUOXA1, CYP3A4, NRK, SGCA, NKD2, POPDC1, CRISP3, PCDHB4, CTSG, HSPB6, PDK4, KRT6C, NAP1L2, THY1, SYNGR4, RSPO1, RGS13, LY6D, CPA1, KCNN3, TIMP3, PPL, BCHE, CD37, NRP2, FGF10, PI15, CSRP1, FMO1, PLXDC2, TLR7, RHOV, C4A, MFAP5, CADM3, SYDE1, TMPRSS11E, IGLL1, CLCA4, IGF2BP1, COX7A1, LY86, NOX4, TAC1, GUCY1A1, STON1, PTX3, NLGN4Y, BTK, FGFRL1, PPP1R12B, TMEM40, P4HA3, SNORC, MYL9, SLIT2, SBK1, NAP1L3, XKRX, FPR1, COL1A2, GPC6, LRCH2, CYP24A1, ALOX12B, RERGL, CLC, CRP, FCRLA, FCRL2, SPRR1A, SEMA6D, KCNMB1, PCDHGA12, CD300E, TCEAL2, ADGRD1, SUSD5, DPYSL3, NXPH3, HS3ST6, SLIT3, SPEG, EMILIN1, ANGPTL7, FSTL1, NEGR1, HTR2A, CCL21, CLEC10A, LHFPL6, RGMA, PI16, ZEB2, GRPR, CLIP3, DCHS1, METTL24, PRELP, PABPC4L, CD79B, TMPRSS11A, LRRK2, ACTN2, REEP1, CTSK, PADI1, BPIFA1, HAND2, CCR7, RGS2, TMOD1, CLEC5A, PDLIM3, C20orf204, LTBP2, FCER2, GJA3, GPRASP1, MYOM1, ZNF521, TNC, TAFA5, TRPC4, FGL2, FLNA, DCN, TTPA, C1QTNF7, LY6G6C, HTR2B, PAGE1, AEBP1, BLK, ADCYAP1, RNF180, PAK3, COL10A1, CCDC80, SHISAL2A, SSC4D, CCL19, MYLK, LAMA4, SERPINB4, STUM, RASSF2, HSPB8, CASQ2, FEV, PYGM, DEFB4A, CSF1R, MYH11, FIBIN, WNT2B, INAFM2, NOVA1, ZNF423, PRICKLE2, GPR15LG, SYNPO2, ABCC9, PRND, VPREB3, C4B, FABP4, CAND2, OLFML1, RCAN2, SLC8A2, C7, CPED1, SPARC, NMUR1, HOXC13, IGFBP7, ERG, ANK2, CHRDL2, COL8A1, RERG, CD180, GEM, COL15A1, SFRP2, GLT8D2, FPR2, KLK12, BMP3, TMEM119, RNF43, KREMEN2, MYOC, NOTUM, C5AR1, MMRN1, ASCL2, C1QTNF2, FBLN5, AZU1, SFRP1, CD33, ACKR1, ADAMTS1, TIMP2, SYNC, STMN2, AKR1C2, COL4A4, FN1, MAPK4, IGF1, MSX2, EVC, ADAMTS8, THBS2, KRT13, GHR, CELF2, LDB3, AKAP12, P2RY14, LMO1, PPP1R14A, TCF21, TNS4, KLC3, SYNM, ALPP, OMD, DMKN, GDF10, TNNT1, POU2F2, PLD4, SRPX, ITGA5, COL8A2, PRKD1, VCX, CAVIN1, CCDC136, PLIN4, DLX3, NIBAN1, ITIH5, RAB9B, CALD1, THBS4, PTGFR, TMEM255A, KLK14, ALDOB, GALNT15, PDE1A, PDGFRB, EPYC, FCGR2C, AKAP6, BAG2, GAP43, TMTC1, FNDC1, HSD11B1, KRT6A, ADGRA2, CACNA1H, APOD, PTGIS, PDZRN3, HMCN2, COL9A2, FGF2, NACAD, FBLN1, MCAM, MMP2, CDC6, PLPP4, ZBTB16, CILP, CLECL1, LRRC17, ADAMTS16, FHL5, FILIP1, PIK3CG, COL6A3, FCER1A, EPHA3, CLEC17A, CD1C, GFPT2, KCNMA1, NRXN3, TMEM273, CYBRD1, KRT6B, APCDD1L, PENK, SPRR2A, CCKAR, FGFBP1, CYS1, CDH19, ENTPD8, COLEC12, ITGA8, TEK, FAP, SLC8A1, HHIP, AR, LRRC15, KRT15, NPY1R, TREM1, MEDAG, ZFHX4, NPR1, FBN1, CNRIP1, SFRP4, PDZD4, MARCO, TCEAL7, IGF1R, CDO1, CNR2, CACNA2D1, COL12A1, BARX1, BNIPL, C11orf96, RAET1L, IGFBP6, MS4A1, FGF7, PRTN3, GRHL3, SYNE1, DNAJB5, OLR1, ST6GALNAC5, BAMBI, TPM2, DMPK, CR2, GAS7, MAP6, CLEC3B, CMA1, WDFY4, LAMA2, SHISAL1, ATP8B2, RBMS3, TFPI2, AOX1, C1S, TPM1, FERMT2, RETN, JPH2, SIGLEC6, PRRX1, MGP, PDE7B, SPOCK1, KCNA5, MRGPRF, PDPN, COL1A1, POSTN, PODN, ALDH3B2, CCDC69, FCRL1, CORO2B, GPM6B, CHRM2, CR1, FCRL3, COPZ2, COL5A1, RBM24, EBF2, SCARA5, ITGA9, IRAG1, SLC7A2, TGFB1I1, TRIM29, COL6A2, PDE1C, MFAP4, ADAMTS10, TGM1, RGS7BP, C1QTNF4, SMYD1, KRT23, TMEM59L, COL14A1, LYVE1, GPR15, CYP7B1, HTRA3, TNXB, IGSF21, KLK11, SSC5D, GYPC, MAMDC2, C4BPA, CACNB2, FBXO32, KCNK2, CPE, PLEKHO1, GASK1A, ARHGEF25, MLNR, DLC1, CD19, LPP, GPNMB, MORN5, GPR34, NXPH4, SHISA3, ARHGEF26, RASSF8, HAS1, CD36, AHSG, EN2, DTNA, COL21A1, ISLR, DEFB1, GGT5, DES, CNR1, TMEM100, KRTAP3-1, ERP27, ARMCX1, FCRLB, RAB31, FAM180A, ADCY5, DSG1, GRIK5, TMEM252, KISS1R, ADAMTSL1, KANK2, OGN, TNNI3, CPXM1, CNN1, FBLN2, DLX4, SYNDIG1, SMTN, C14orf132, SERPINB13, CYSLTR1, ZCCHC24, PDE2A, RECK, PAH, GSTM5, ASPSCR1, NTM, EPHA7, DTX1, SVIL, PALLD, PRKCB, SPRR1B, EDAR, CCR4, FLRT2, JUP, GPIHBP1, WNT9A, RSPO2, ADAMTSL3, ADAMTS12, LEPR, INA, SPON1, STARD9, KRT16, ADORA3, ECRG4, TACR2, TBX4, NLRP3, CD22, GAS1, ARTN, MRC2, TMEM35A, CNTN4, CRLF1, FNBP1, LIMS2, AOC3, CYP1B1, RHOJ, GREM1, CCL7, PHLDB2, LAYN, UPK1A, CPXM2, NDN, CRCT1, EDA2R, PDE3A, ADAM33, GLRB, C1R, HOXC9, AQP9, TSPAN2, CCNE1, CCN4, CARTPT, GREM2, PTPRN, NPR3, MEF2C, TMEM47, FNDC5, GHRL, CDH11, SERPINA9, CAP2, GGH, FBXL7, SETBP1, ANGPTL1, LOX, LGI2, GALNT16, AKT3, PTGER3, CSPG4, DACT1, BHLHE22, PLXNA4, FAM124B, EFEMP1, MEX3A, LRRN4CL, CYTL1, PLA2G3, HOXC12, HMCN1, ATP1A2, ITGA7, DPT, COL11A1, RIPOR2, LTBP1, GFRA1, PAX9, CACNA1C, TNFAIP6, WSCD2, PRIMA1, SGCD, PNCK, HEYL, PPP1R1A, RBPMS2, SP6, SERPINB3, SCG5, CRTAC1, TLX1, GLI3, VEGFD, RTL1, DMBX1, PDZRN4, SPRR2D, ABCA6, ACTG2, SELP, SLC9A9, GJC1, SCRG1, FHL1, FXYD6, MUC21, MEP1B, HLF, FILIP1L, VIM, GLI1, ELN, GARIN5A, MAGEA10, F13A1, ADIPOQ, BNC2, CYRIA, MMP19, SERPINF1, SPRR3, NKX3-2, MPDZ, LYPD3, IL17C, MAP1A, S100A2, NCS1, SP5, NEXN, KCNE4, TNS1, GNAO1, LUM, FRZB, KLF9, ANGPTL2, MKX, SAMD4A, PRKG1, SULF1, SIX2, DCLK2, PTCH2, HSPB7, RNF225, A2M, TIPE3, VCAN, KRT4, PRKAR2B, SNAI2, HPGDS, RAB23, PRR36, C16orf89, TMEM236, C8orf88, SVEP1, PCSK1, HGF, FAM107A, KLRG2, PLIN1, SELL, PRG4, PRUNE2, IL1R1, GUCY1B1, CAV1, BEND5, BGN, FCGR2B, S1PR3, BMP7, DIXDC1, ADGRF1, PLPP7, GPR183, NFASC, KLK13, CRISPLD2, RNASE2, PAPPA, FBXL22, SSPN, CHRNA3, PGM5, DACT3, SMOC2, NECAB1, SORCS2, LINGO3, CYSRT1, ABI3BP, KRT78, NIBAN3, PDE1B, LSAMP, CLPSL1, ADH1B, CNTNAP1, ATP2B4, MEIS1, JAM2, MYOCD, FOXS1, LPAR1, TCL1A, GLDC, TSPAN11, TWIST2, PLN, ABCA9, PGLYRP3, TNFRSF13B, FOXF1, EFNA3, FOXP2, STAP1, ISLR2, PSD, TNN, RIPPLY3, ELANE, VIP, EML1, ACTA2
